Gene lists read by software from the paper's tables and supplementary files (Rummagene). Names were converted to human gene symbols, whatever the organism studied; row order is not kept.

Genes (19): ABCB1 ABCC2 ABCG2 CYP1A1 CYP1A2 CYP2A6 CYP2B6 CYP2C19 CYP2C8 CYP2C9 CYP2E1 CYP3A4 CYP3A5 SLCO1B1 SULT1A1 SULT1A2 UGT2B15 UGT2B17 UGT2B7
Column: v1.xml-Table_2-Unnamed_0

Paper: PMC5659294
